Paper: PMC12550715
Gene lists read by software from the paper's tables and supplementary files (Rummagene). Names were converted to human gene symbols, whatever the organism studied; row order is not kept.

Column: BLOODA_ADV-2025-016061-mmc1.pdf-0-Supplemental_Table_1
Genes (10): BCL2, BSG, CD19, CD5, GAPDH, HDAC4, MCL1, PTPRC, S100A9, TLR4
